Paper: PMC4106235
Gene lists read by software from the paper's tables and supplementary files (Rummagene). Names were converted to human gene symbols, whatever the organism studied; row order is not kept.

Column: v1.xml-Table_1-Unnamed_1
Genes (6): FTO, LEPR, MC4R, PACS1, PRKCH, TMEM18
